Paper: PMC12133574
Source: Rummagene, which extracts columns of genes from supplementary tables. Genes are given as human symbols even where the study used another organism, and not in the table's order.

Column: 41590_2025_2153_MOESM1_ESM.pdf-11-Unnamed_0
Genes (6): SLC28A1 SLC28A2 SLC28A3 SLC29A1 SLC29A2 SLC29A4
